Paper: PMC8840406
Gene lists read by software from the paper's tables and supplementary files (Rummagene). Names were converted to human gene symbols, whatever the organism studied; row order is not kept.

Column: polymers-14-00375.nxml--Plastic
Caption: conditions, transforms degradable organic waste into a stable and sanitized material called compost. In **Table 2**  Analysis of plastic biodegradation studies in composting systemsCFPMBEPIPLAMater-BiPHAPlastarchPHBStarch-based
Genes (5): CFP, LBR, MB, PHB1, TFPI
